Paper: PMC12109060
Gene lists read by software from the paper's tables and supplementary files (Rummagene). Names were converted to human gene symbols, whatever the organism studied; row order is not kept.

Column: biology-14-00487.nxml-Table_1-Hub_Gene
Genes (6): ESR1 HSP90AB1 IGF1R MAPK1 PIK3CA PIK3R1
